Gene lists read by software from the paper's tables and supplementary files (Rummagene). Names were converted to human gene symbols, whatever the organism studied; row order is not kept.

Genes (55): AR ARNT ATF1 ATF2 BCL6 BRCA1 CEBPA CEBPB CEBPD CREB1 CREM EGR1 ELK1 ERG ESR1 ESR2 ETS1 ETS2 ETV4 FLI1 FOS HIF1A JUN JUND LEF1 MYB MYBL2 NFIC NFKB1 PGR POU2F1 PPARA PPARD PPARG RARA RARB RARG REL RELA SMAD1 SMAD3 SMAD4 SP1 SP3 SPI1 STAT1 STAT3 STAT5A STAT5B TAL1 TFAP2A TP53 USF1 USF2 WT1
Column: Data_Sheet_1.CSV--Unnamed_0; Data_Sheet_1.CSV--ID; Data_Sheet_1.CSV--Description; Data_Sheet_5.CSV--Unnamed_0; Data_Sheet_5.CSV--ID; and 1 more
Caption: genes. Gene differential expression (DE) analysis and log fold change (LFC) estimation (Figure 1E, **Supplementary Tables 1**)  The results of DE analysis of decidualized vs. non-differentiated ESCs  Click here for additional data file

Paper: PMC7917288
